Paper: PMC12155757 (part 3 of 3)
Source: Rummagene, which extracts columns of genes from supplementary tables. Genes are given as human symbols even where the study used another organism, and not in the table's order.

Column: mmc2.xlsx-Significant_genes_AD-Unnamed_7
Genes (1783): ABCA10, ABCA9, ABCB11, ABCG4, ABHD12B, ACADL, ACAP1, ACHE, ACKR2, ACOT11, ACP5, ACP7, ACRBP, ACSL5, ACTRT3, ADA2, ADAM12, ADAM19, ADAM22, ADAM23, ADAM8, ADAMDEC1, ADAMTS1, ADAMTS12, ADAMTS14, ADAMTS2, ADAMTS4, ADAMTS7, ADAMTS8, ADAMTS9, ADAMTSL2, ADAMTSL3, ADAP2, ADGRB1, ADGRE1, ADGRE2, ADGRE3, ADGRF1, ADGRG3, ADGRG5, ADH1B, ADH1C, ADH6, ADM2, ADORA2A, ADPRH, ADRA2B, ADRB2, AEN, AGAP2, AGTR1, AIF1, AIM2, AJAP1, AK5, AKNA, AKR1B10, AKR1B15, ALDH1A3, ALOX15, ALOX5AP, ALPK2, ALPL, AMMECR1, AMOT, AMY2B, ANGPT2, ANGPT4, ANGPTL4, ANKDD1B, ANKRD18A, ANKRD29, ANKRD31, ANXA1, ANXA13, AOAH, AP1S3, APBA1, APBB1IP, APELA, APLN, APLNR, APOBEC3A, APOBEC3B, APOBEC3D, APOBEC3G, APOBEC3H, APOBR, APOD, APOL1, APOL2, APOL6, AQP3, AQP7, AQP9, ARC, AREG, ARFGEF3, ARHGAP11A, ARHGAP11B, ARHGAP15, ARHGAP25, ARHGAP4, ARHGAP9, ARHGDIB, ARHGEF26, ARL11, ARL14, ARPC1B, ARRB2, ART3, ASB11, ASF1B, ASIC3, ASPM, ATOH8, ATP13A3, ATP13A5, ATP1A2, ATP6V1B1, AUNIP, AURKA, AURKB, B3GNT7, BASP1, BATF, BATF2, BATF3, BCAN, BCAR3, BCAS1, BCHE, BCL2A1, BCL3, BCO2, BEND6, BIN2, BIRC3, BIRC5, BLACAT1, BLM, BMAL2, BMP2, BMP2K, BMP3, BOC, BOLA2B, BRCA2, BRINP1, BST2, BTC, BTK, BTLA, BTNL9, BUB1, BUB1B, C10orf67, C11orf21, C12orf56, C12orf75, C14orf132, C16orf54, C19orf38, C1QB, C1QC, C1QL4, C1QTNF1, C1QTNF5, C1QTNF6, C1QTNF7, C1R, C1orf162, C2, C2orf72, C3AR1, C4B, C5AR1, C7, C9orf152, CA13, CA2, CA3, CABP4, CACNA1H, CACNA2D2, CACNA2D3, CACNB2, CACNB4, CADM3, CADPS, CALHM6, CALN1, CAMK4, CAMP, CAND2, CAPN14, CAPS2, CAPZA3, CARD11, CARD6, CARHSP1, CARMIL2, CASQ2, CASS4, CBX7, CCDC102B, CCDC152, CCDC160, CCDC18, CCDC28B, CCDC71L, CCDC88B, CCL1, CCL11, CCL13, CCL17, CCL18, CCL19, CCL2, CCL21, CCL22, CCL24, CCL26, CCL3, CCL3L3, CCL4, CCL4L2, CCL5, CCL7, CCL8, CCN1, CCNA1, CCNA2, CCNB1, CCNB2, CCND1, CCNE2, CCNJL, CCR1, CCR2, CCR4, CCR5, CCR7, CCR8, CCRL2, CD101, CD14, CD163L1, CD177, CD180, CD1B, CD1C, CD1D, CD1E, CD2, CD200R1, CD209, CD22, CD226, CD24, CD244, CD247, CD27, CD274, CD28, CD300C, CD300E, CD300LB, CD300LF, CD33, CD36, CD37, CD38, CD3D, CD3E, CD3G, CD4, CD40LG, CD48, CD5, CD52, CD53, CD6, CD68, CD69, CD7, CD74, CD79A, CD79B, CD80, CD83, CD84, CD86, CD8A, CD93, CD96, CDC20, CDC25A, CDC25B, CDC25C, CDC45, CDC6, CDCA2, CDCA3, CDCA5, CDCA8, CDH12, CDH20, CDH26, CDH3, CDH4, CDHR1, CDK1, CDK18, CDK5R1, CDKN3, CDO1, CDYL2, CEACAM21, CEACAM3, CEACAM4, CEMIP, CENPA, CENPE, CENPF, CENPN, CEP126, CEP19, CEP55, CES4A, CES5A, CETP, CFAP70, CFAP90, CFAP91, CFB, CFP, CFTR, CGAS, CGNL1, CGREF1, CH25H, CHAC1, CHAC2, CHAD, CHEK1, CHI3L2, CHN1, CHP2, CHRM1, CHRM4, CHRNA3, CHRNA5, CHRNA9, CHST1, CHST11, CHST13, CIB2, CIITA, CIMAP1B, CIMAP1C, CIMAP3, CIMIP2B, CIP2A, CISH, CKAP2L, CKLF-CMTM1, CKMT2, CKS2, CLC, CLCF1, CLDN1, CLDN14, CLDN16, CLDN23, CLDN8, CLEC10A, CLEC2A, CLEC4A, CLEC4C, CLEC4E, CLEC4G, CLEC7A, CLEC9A, CLSPN, CLSTN2, CLTRN, CLXN, CMPK2, CNFN, CNGA1, CNGB1, CNKSR2, CNTFR, CNTN2, CNTN4, CNTNAP1, CNTNAP3, CNTNAP3B, COBL, COL13A1, COL14A1, COL15A1, COL1A1, COL1A2, COL28A1, COL3A1, COL4A1, COL4A2, COL4A4, COL5A1, COL5A2, COL6A1, COL6A3, COL6A5, COL6A6, CORO1A, CORO2B, COTL1, CPEB1, CPLX3, CPNE5, CPNE9, CPXM1, CR1, CRABP1, CRABP2, CRB2, CRISP2, CRISPLD1, CRLF2, CRTAM, CRY2, CRYBB1, CSF2RA, CSF2RB, CSF3, CSF3R, CST3, CST7, CSTB, CTLA4, CTPS1, CTRL, CTSC, CTSL, CTSS, CTSW, CTSZ, CX3CR1, CXCL1, CXCL10, CXCL11, CXCL13, CXCL17, CXCL2, CXCL3, CXCL5, CXCL6, CXCL8, CXCL9, CXCR1, CXCR3, CXCR4, CXCR6, CYBA, CYBB, CYBRD1, CYP19A1, CYP1A1, CYP1A2, CYP24A1, CYP27B1, CYP2J2, CYP2S1, CYP2W1, CYP39A1, CYSLTR1, CYTH4, CYTIP, DBX2, DCST1, DCST2, DDIAS, DEFB103B, DEFB4A, DEPDC1, DEPDC1B, DERL3, DHRS9, DIAPH3, DIO3, DKK1, DKK2, DKK4, DLG2, DLGAP5, DLX4, DMGDH, DNAI7, DNASE1L3, DOC2B, DOCK10, DOCK2, DOCK8, DOK2, DOK3, DOK5, DOK7, DPP6, DSC2, DSG3, DTL, DTX3L, DUOXA2, DUSP6, DYNLRB2, DYRK3, DYSF, DZIP1L, E2F3, E2F7, EAF2, EBI3, ECEL1, ECT2, EDA, EDIL3, EEF2K, EFHD1, EFR3B, EGF, EGFL6, EGFLAM, EGR4, EHF, EIF4EBP1, ELAVL2, ELMOD1, EML5, EMX2, ENG, ENHO, ENKUR, ENO1, ENPEP, ENPP5, ENTHD1, ENTPD7, ENTREP1, EOMES, EPGN, EPHB1, EPHB2, EPOP, EPSTI1, ERCC6L, ERVMER34-1, ESCO2, ESRRG, ETNK2, ETS1, EVI2A, EVI2B, EXO1, EXOC3L2, F12, F13A1, F2RL2, F2RL3, F3, FABP5, FAM110C, FAM111B, FAM117A, FAM13A, FAM167B, FAM20A, FAM221A, FAM227A, FAM227B, FAM43B, FAM78A, FANCA, FASLG, FBLIM1, FBN2, FBXO10, FBXW10B, FCAR, FCER1G, FCER2, FCGR1A, FCGR2A, FCGR3A, FCMR, FCN1, FCN3, FDCSP, FERMT3, FGD2, FGD3, FGF10, FGFBP1, FGFBP2, FGL2, FGR, FHOD1, FIBIN, FKBP11, FLG2, FLT3, FMNL1, FMNL3, FMO5, FOSB, FOSL1, FOXE1, FOXM1, FOXP2, FOXP3, FPGT-TNNI3K, FPR1, FPR2, FPR3, FRAS1, FREM2, FRMD5, FRZB, FSCN1, FUOM, FUT2, FUT3, FUT7, FXYD5, FXYD6, FXYD7, FYB1, FZD2, GALNT13, GALNT15, GALNT5, GALNT6, GALNT8, GAN, GAPT, GBP1, GBP5, GBP6, GCNT4, GDF15, GDF9, GDNF, GDPD3, GFRA1, GFRA2, GGCT, GGH, GINS2, GINS3, GINS4, GJA3, GJA4, GJA5, GJB2, GJB4, GJB6, GK, GK3, GLIPR1L2, GLIS3, GLRB, GLS2, GMFG, GNA14, GNGT2, GNLY, GNRH1, GPAT3, GPC2, GPIHBP1, GPLD1, GPM6A, GPR12, GPR132, GPR141, GPR15, GPR158, GPR15LG, GPR171, GPR174, GPR176, GPR18, GPR183, GPR3, GPR4, GPR55, GPR65, GPR68, GPRASP1, GPRIN1, GPRIN3, GPSM3, GPX2, GRAMD1B, GRAP, GRAP2, GREB1L, GRM2, GSDMD, GSTM5, GTSE1, GZMA, GZMB, GZMK, GZMM, H2AX, H3C10, HAL, HAND2, HAPLN3, HAS3, HASPIN, HAVCR2, HBEGF, HCAR3, HCK, HCLS1, HCST, HEG1, HELB, HELLS, HELZ2, HEPHL1, HERC6, HHATL, HIF3A, HJURP, HK2, HK3, HLA-DMA, HLA-DMB, HLA-DOA, HLA-DOB, HLA-DPA1, HLA-DPB1, HLA-DQA1, HLA-DRA, HLA-DRB1, HLX, HMCN1, HMGCS2, HMMR, HMOX1, HOGA1, HP, HPDL, HPN, HPSE, HPSE2, HRH2, HRH3, HRNR, HS3ST1, HS3ST3A1, HS3ST3B1, HSD11B1, HSD17B13, HSH2D, HSPA6, HTR3A, HTR7, HTRA3, HYAL3, ICAM1, ICAM3, ICAM4, ICAM5, ICOS, ID4, IDO1, IFI16, IFI27, IFI30, IFI35, IFI44, IFI6, IFIT3, IFITM1, IFITM10, IFITM2, IFITM3, IFNAR2, IFNE, IGFBP4, IGFL1, IGFLR1, IGLL5, IGLON5, IGSF11, IGSF21, IGSF6, IKBIP, IKZF1, IKZF3, IL10, IL10RA, IL12RB1, IL12RB2, IL13, IL13RA2, IL15, IL17REL, IL18RAP, IL19, IL1B, IL20, IL21R, IL23A, IL24, IL27RA, IL2RA, IL2RG, IL31, IL32, IL33R, IL34, IL36A, IL36G, IL36RN, IL37, IL3RA, IL4I1, IL4R, IL6, IL7R, IL9, IL9R, ILDR1, INA, INHBB, INSYN1, INSYN2B, IPCEF1, IQCN, IQGAP3, IRAK2, IRF1, IRF7, IRF8, IRS2, ISG15, ISG20, ITGA4, ITGAL, ITGAM, ITGAX, ITGB2, ITGB6, ITK, ITM2A, ITPRID1, ITPRIPL1, IVL, JAK3, JAKMIP1, JAML, JCHAIN, JPH2, JSRP1, KANK4, KBTBD8, KCNA3, KCNB1, KCNE4, KCNH8, KCNJ1, KCNJ13, KCNJ15, KCNJ5, KCNK10, KCNK13, KCNT2, KHDC1L, KIAA0408, KIF11, KIF14, KIF15, KIF18A, KIF18B, KIF20A, KIF21B, KIF23, KIF2C, KIF4A, KIFC1, KLF15, KLF9, KLHDC7B, KLHL31, KLHL5, KLHL6, KLK10, KLK9, KLRB1, KLRC1, KLRG1, KMO, KNL1, KPNA2, KREMEN2, KRT13, KRT15, KRT16, KRT17, KRT3, KRT37, KRT39, KRT6A, KRT6B, KRT6C, KRT77, KRT81, KYNU, LAG3, LAIR1, LAIR2, LAMB4, LAMP3, LAMP5, LAPTM5, LAT, LAT2, LAX1, LBP, LCE3A, LCE3C, LCE3D, LCE3E, LCE5A, LCK, LCP1, LCP2, LDLR, LEPR, LGALS2, LGALS3BP, LGALS9, LGALS9B, LGALS9C, LGI2, LGR5, LHFPL2, LILRA1, LILRA2, LILRA4, LILRA5, LILRA6, LILRB1, LILRB2, LILRB3, LILRB4, LIMD2, LINGO2, LINGO3, LIPG, LIPH, LMNB1, LMNB2, LMO3, LNX1, LOC102723407, LOC107983987, LONRF1, LONRF2, LOXL2, LPCAT1, LPXN, LRAT, LRFN5, LRIT2, LRP8, LRRC20, LRRC25, LRRC4, LRRC55, LRRC59, LST1, LTA, LTB, LTBP4, LTF, LURAP1L, LY86, LY9, LYAR, LYN, LYNX1-SLURP2, LYPD1, LYZ, MAMDC2, MAP1LC3C, MAP4K1, MAP6, MAPK4, MASP1, MASP2, MAST1, MATCAP2, MATK, MCEMP1, MCM10, MCOLN2, MCTP1, MDFI, MEFV, MEI1, MELK, MESP2, MFNG, MFSD2B, MICB, MILR1, MIPOL1, MKI67, MLC1, MLKL, MME, MMP1, MMP10, MMP12, MMP19, MMP25, MMP9, MNDA, MPEG1, MPZL2, MRC1, MS4A1, MS4A14, MS4A6A, MS4A7, MSC, MSMB, MSR1, MT1A, MT1M, MT2A, MT4, MTARC1, MTCL1, MTFP1, MTFR2, MTHFD1L, MX1, MX2, MXD1, MYBL2, MYBPC1, MYEOV, MYH11, MYH14, MYH3, MYO18A, MYO1B, MYO1F, MYO1G, MYO7B, MYOC, MYOM1, MYOM2, MYRIP, MZB1, NABP1, NAGS, NAMPT, NAP1L2, NAV1, NBEA, NCAPG, NCAPH, NCF1, NCF4, NCKAP1L, NCOR2, NCR3, NDC80, NDNF, NEFH, NEIL3, NEK2, NELL2, NETO2, NFAM1, NFKB2, NFKBIE, NGF, NIBAN3, NICOL1, NID2, NKG7, NLGN4X, NLRC3, NLRC4, NLRP3, NLRP7, NLRX1, NMI, NMNAT3, NNMT, NOCT, NOS1, NPIPB7, NPIPB9, NPY1R, NPY4R2, NPY5R, NR1D1, NR3C2, NR4A3, NRG3, NRGN, NRIP3, NRP2, NRROS, NSUN7, NTN5, NTRK1, NTSR1, NUDT11, NUF2, NUP210, NUPR2, NUSAP1, NWD2, NYAP1, OAF, OAS1, OAS2, OAS3, OASL, OCM2, ODAD1, OLFM4, OLR1, OMD, OR2I1, ORAI2, ORC1, ORC6, ORM1, OSCAR, OSM, OSMR, OVCH2, P2RY10, P2RY6, P2RY8, P4HA3, PACC1, PACRG, PADI1, PAK3, PANO1, PANX1, PAPSS2, PAQR5, PARP14, PARP15, PARP9, PARVG, PBK, PCBP3, PCDH20, PCDH7, PCDHB11, PCDHGA2, PCDHGA3, PCDHGA4, PCDHGA6, PCDHGA7, PCDHGB2, PCDHGB4, PCDHGB5, PCED1B, PCLAF, PCLO, PCSK1, PCSK9, PDCD1, PDCD1LG2, PDE3B, PDK4, PDPN, PDSS1, PELI2, PER1, PGBD5, PGF, PGLYRP2, PHACTR3, PHKG1, PHLDA2, PHTF1, PHYHIP, PI15, PI3, PIF1, PIK3CD, PIK3CG, PIK3R5, PILRA, PIM2, PITPNC1, PITPNM1, PITX1, PKMYT1, PLA1A, PLA2G2A, PLA2G2D, PLA2G2F, PLA2G4D, PLAC1, PLAC8, PLAT, PLAU, PLAUR, PLBD1, PLCB2, PLCB4, PLCD4, PLCH2, PLD4, PLEK, PLEKHA6, PLEKHG2, PLEKHO1, PLEKHO2, PLK1, PLLP, PLN, PLSCR1, PLVAP, PLXDC1, PNMT, PNP, POC1A, POLQ, POLR3G, POTEE, POU2AF1, POU2F2, POU3F3, PPARGC1A, PPP1R16B, PPP1R3C, PPP1R9A, PRAG1, PRDM6, PREX1, PRF1, PRKAA2, PRKCQ, PRKG2, PRKN, PRLR, PROB1, PROC, PRR11, PRR15L, PRR29, PRR33, PRSS22, PRSS23, PRSS27, PRSS3, PRSS53, PSG7, PSMB10, PSME2, PSTPIP1, PTGDS, PTGIR, PTGS2, PTHLH, PTPN22, PTPN7, PTPRC, PTPRCAP, PTPRE, PTPRO, PTPRU, PTTG1, PTX3, PUDP, PVRIG, PXDN, PYCR1, PYDC1, PYGL, PYHIN1, RAB31, RAB39A, RAB3B, RAB42, RAC2, RAD51, RAD54L, RAET1G, RAET1L, RAI2, RASAL3, RASGRP2, RASGRP4, RASSF2, RASSF4, RASSF6, RAX, RBM20, RBP5, RCSD1, RDH16, REELD1, RELB, RELT, RERGL, RETREG1, RGMB, RGS1, RGS16, RGS18, RGS20, RHCG, RHOBTB3, RHOF, RHOH, RHPN2, RIC3, RNASE2, RNASE4, RNASE6, RND1, RNF128, RNF222, RNF227, RORC, RPS6KA6, RRM2, RSAD2, RSPH1, RTP4, RUBCNL, RUFY4, S100A11, S100A12, S100A2, S100A7, S100A7A, S100A8, S100A9, S1PR4, SAA2, SACK1A, SACK1D, SAMD12, SAMD3, SAMD9, SAMD9L, SAMSN1, SAPCD1, SARM1, SASH3, SCARA5, SCD5, SCEL, SCG2, SCIMP, SCIN, SCN7A, SCNN1D, SCO2, SCRG1, SCUBE1, SCUBE3, SDS, SECTM1, SEL1L3, SELE, SELL, SELP, SELPLG, SEMA3D, SEMA3E, SEMA6B, SEPTIN1, SERPINA1, SERPINA12, SERPINB1, SERPINB13, SERPINB3, SERPINB4, SERPINB9, SERPINE1, SERPINE2, SERPINH1, SFN, SFRP5, SGO1, SGO2, SGSM1, SH2B3, SH2D1A, SH2D2A, SH2D5, SH3BGR, SH3BGRL3, SH3TC1, SHCBP1, SHISAL1, SHROOM3, SIGLEC10, SIGLEC12, SIGLEC14, SIGLEC7, SIGLEC9, SIRPB1, SIRPG, SIT1, SIX2, SKA1, SKA3, SKAP1, SLA, SLA2, SLAMF1, SLAMF6, SLAMF7, SLAMF8, SLAMF9, SLC11A1, SLC14A1, SLC15A3, SLC16A14, SLC16A3, SLC16A9, SLC17A9, SLC18A2, SLC18A3, SLC19A1, SLC20A1, SLC22A15, SLC25A19, SLC25A25, SLC25A27, SLC25A29, SLC26A4, SLC26A7, SLC26A9, SLC2A12, SLC2A13, SLC2A3, SLC2A4, SLC2A6, SLC30A2, SLC38A5, SLC46A2, SLC47A1, SLC4A5, SLC4A7, SLC52A3, SLC5A1, SLC5A5, SLC60A1, SLC6A14, SLC6A16, SLC7A11, SLC7A5, SLC9A2, SLC9A4, SLCO2B1, SLITRK4, SLITRK6, SLURP2, SMCO2, SMIM10L2A, SMIM10L2B, SMIM34, SMKR1, SMOX, SNAI3, SNAP25, SNCB, SNTB1, SNX10, SNX20, SNX22, SOCS1, SOCS3, SOD2, SOHLH1, SORBS1, SORCS2, SOX10, SOX2, SOX5, SOX6, SOX7, SP140, SP140L, SP5, SPACA4, SPAG16, SPAG4, SPAG5, SPC24, SPC25, SPEF2, SPI1, SPIB, SPIN4, SPINK6, SPN, SPNS3, SPOCK2, SPON1, SPRR1A, SPRR1B, SPRR2A, SPRR2B, SPRR2D, SPRR2F, SPRR3, SPRY4, SPX, SRCIN1, SRGAP3, SRGN, SRPX, SRXN1, SSUH2, ST6GAL1, ST6GAL2, ST6GALNAC1, ST8SIA4, STAB1, STAC, STAT4, STEAP1, STEAP4, STIL, STING1, STK31, STK32A, STRIP2, STUM, SUCNR1, SULF1, SUSD1, SUSD2, SVIP, SYDE2, SYNE1, SYNPO, SYT17, SYT8, SYTL4, TACC3, TACR2, TAFA2, TAGAP, TAS2R4, TASL, TBC1D10C, TBX21, TBXAS1, TCAF2, TCEAL2, TCIM, TCL1A, TCN1, TDO2, TEDC2, TENM1, TENT5C, TESPA1, TEX101, TFCP2L1, TFEC, TG, TGFB1, TGM1, TGM2, THBS1, THEMIS, THEMIS2, THY1, TICRR, TIFAB, TIGIT, TIMELESS, TIMP1, TIMP3, TIPE2, TK1, TKTL1, TLR2, TLR6, TLR7, TLR8, TM4SF19, TMC7, TMC8, TMEM106A, TMEM108, TMEM132B, TMEM132C, TMEM150B, TMEM156, TMEM163, TMEM165, TMEM176A, TMEM176B, TMEM252, TMEM255A, TMEM271, TMEM45B, TMEM61, TMEM88, TMEM8B, TMPRSS11D, TMPRSS11F, TMPRSS2, TMPRSS4, TMPRSS6, TMSB10, TNC, TNF, TNFAIP6, TNFRSF10A, TNFRSF10B, TNFRSF11B, TNFRSF12A, TNFRSF17, TNFRSF1B, TNFRSF21, TNFRSF4, TNFRSF6B, TNFRSF8, TNFRSF9, TNFSF10, TNFSF11, TNFSF13B, TNFSF14, TNFSF4, TNFSF8, TNIP3, TNNC1, TOP2A, TOR4A, TOX, TP53I3, TPBG, TPH1, TPPP, TPTEP2-CSNK1E, TPX2, TRABD2A, TRAF1, TRAF3IP3, TRAT1, TREM1, TREM2, TREML1, TREML2, TREX2, TRIM10, TRIM15, TRIM22, TRIM45, TRIM58, TRIP13, TROAP, TRPM6, TRPV2, TRPV6, TSC22D3, TSPAN11, TSPAN32, TSPAN8, TSPOAP1, TSPYL2, TTC39A, TTK, TUBA1C, TUBA8, TUBAL3, TUBB3, TUBB6, TVP23A, TXN, TXNDC17, TXNDC5, TYMP, TYMS, TYROBP, UBASH3A, UBD, UBE2C, UBE2S, UCP2, UGT1A7, UGT3A2, UHRF1, ULBP2, UNC13D, UNC5A, UPK3B, UPP1, USP17L1, USP54, USP6, VAV1, VCAM1, VENTX, VMO1, VN1R1, VNN2, VSIG1, VSNL1, VTCN1, VWA2, VWA3A, WAS, WDFY4, WDR4, WDR72, WEE1, WFDC2, WFIKKN2, WIF1, WIPF1, WNK2, WNT2, WNT2B, WNT5A, WNT7A, XAF1, XCL1, XCL2, XDH, XRCC2, YBX2, ZAP70, ZBED2, ZBP1, ZBTB16, ZBTB32, ZC3H12A, ZC3H12D, ZCWPW2, ZDHHC11B, ZFP69B, ZMAT1, ZNF135, ZNF273, ZNF366, ZNF385B, ZNF385C, ZNF418, ZNF469, ZNF471, ZNF483, ZNF540, ZNF577, ZNF610, ZNF665, ZNF683, ZNF711, ZNF727, ZNF831, ZNF878, ZSCAN18, ZWINT

Column: mmc4.xlsx-Correlation_159_genes-GeneName
Genes (159): ABCB1, ADAM19, ADAMTS6, ADGRL4, AFAP1L1, ALOX5AP, APBB1IP, APLNR, ARAP3, ARHGAP9, ARHGEF15, ASRGL1, AVPR2, BATF, BCL6B, BIN2, BTNL9, CCR4, CCR6, CCR7, CD2, CD247, CD27, CD28, CD300LG, CD34, CD3D, CD3E, CD3G, CD40LG, CD48, CD5, CD52, CD6, CD7, CD96, CDH5, CLDN5, CLEC14A, CLEC2D, CORO1A, CREM, CST7, CTLA4, CXCR6, CYTIP, DIPK2B, DLL4, DOK2, DUSP4, DYSF, FABP4, FMNL1, FYB1, FYN, GCNT1, GIMAP4, GIMAP5, GIMAP7, GMFG, GNG2, GPIHBP1, GPR171, GPRIN3, GZMM, HECW2, HEY1, ICAM2, ICAM3, ICOS, IKZF1, IL12RB1, IL2RA, IL2RB, IL2RG, IL32, IL4I1, IL7R, IPCEF1, ITGAL, ITK, JAML, JCAD, KANK3, KDR, KLRB1, LAT, LAYN, LCK, LTB, MAP4K1, MGAT4A, MYO1G, MYO5C, NHERF2, NOS3, NOTCH4, P2RY10, PBX4, PCDH12, PCDH17, PDE3B, PLCB1, PODXL, PPARG, PPP1R16B, PTPRC, PTPRCAP, RAC2, RAMP2, RASAL3, RBP7, RGL4, RHOH, ROBO4, S1PR1, S1PR4, SAMSN1, SELL, SEMA3G, SEPTIN6, SH2D1A, SH2D2A, SHANK3, SHE, SHROOM4, SIT1, SKAP1, SLA, SLAMF1, SOX17, SOX18, SP140, SPN, SPOCK2, SRGN, STARD8, STAT4, SUSD3, SYT11, SYTL3, TBC1D10C, THEMIS, THSD7A, TIE1, TIGIT, TM4SF18, TMEM156, TNFRSF18, TNFRSF4, TNIK, TRABD2A, TRAF1, TRAT1, UCP2, USHBP1, WIPF1, ZAP70, ZC3H12D
